Paper: PMC4594640
Source: Rummagene, which extracts columns of genes from supplementary tables. Genes are given as human symbols even where the study used another organism, and not in the table's order.

Column: 12977_2015_Article_211.nxml--SAHA
Caption: Based on our observations from viral transcriptome analysis, the reactivation of latent HIV-1 in ACH-**2**  List of top 30 cellular factors involved in SAHA, prostratin or TNF-α induced latent HIV-1 reactivation in ACH-2 cellsUBCTP53TRAF2BRCA1JUNHSP90AA1RELACEBPBHDAC1SMAD3IKBKBSTAT3CREBBPNR3C1CHUKETS1NFKB1MYCSTAT1RUNX2SUMO1STAT5ASTAT6GTF2ISP3ATMTRAF6RUNX1UBE2IGATA3
Genes (30): AKT1, ATF2, ATF3, BRCA1, CEBPB, CREBBP, CTNNB1, DAXX, E2F1, FOXO1, FOXO4, HIF1A, JUN, MYC, NFATC1, NFKB2, NR3C1, RB1, RELA, RUNX2, RXRA, SMAD3, STAT1, STAT2, STAT3, TBP, TCF7L2, TP53, TP63, UBC

Column: 12977_2015_Article_211.nxml--Prostratin
Genes (30): AKT1, ATM, BRCA1, CEBPB, CHUK, CREBBP, CTNNB1, ETS1, GSK3B, HDAC1, HSP90AA1, IKBKB, JUN, LEF1, MAPK1, MAX, MYC, NFKB1, NR3C1, RB1, RELA, SMAD2, SMAD3, SMAD4, SRC, STAT1, STAT3, STAT5A, TP53, UBC

Column: 12977_2015_Article_211.nxml--TNF-α
Genes (30): ATM, BRCA1, CEBPB, CHUK, CREBBP, ETS1, GATA3, GTF2I, HDAC1, HSP90AA1, IKBKB, JUN, MYC, NFKB1, NR3C1, RELA, RUNX1, RUNX2, SMAD3, SP3, STAT1, STAT3, STAT5A, STAT6, SUMO1, TP53, TRAF2, TRAF6, UBC, UBE2I
